Paper: PMC10304225
Gene lists read by software from the paper's tables and supplementary files (Rummagene). Names were converted to human gene symbols, whatever the organism studied; row order is not kept.

Column: pharmaceutics-15-01755.pdf-2-Formula
Genes (8): ATP5PF F10 F2 F3 F5 F7 F8 F9
